Source: Rummagene, which extracts columns of genes from supplementary tables. Genes are given as human symbols even where the study used another organism, and not in the table's order.

Genes (9): LTA4H, GCLM, PTGS2, GSR, DPP4, GSS, PARP1, GCLC, HDAC2
Column: cimb-46-00149.nxml-Table_2-Enzyme; cimb-46-00149.nxml-Table_3-Enzyme

Paper: PMC10969540
